Paper: PMC10028947
Gene lists read by software from the paper's tables and supplementary files (Rummagene). Names were converted to human gene symbols, whatever the organism studied; row order is not kept.

Column: nihpp-2023.03.07.531526v1.nxml--node
Caption: affinity score. gfilter.ct also returns additional information about the proteins in the identified subnetwork (**Table 1**)  top 10 proteins ranked by affinity to Ewing Sarcoma-related seedsGAPDHEEF1A1HSP90AA1TPT1HNRNPCNUDCD2TSSK6RALYLPOTEFTOMM34
Genes (10): EEF1A1, GAPDH, HNRNPC, HSP90AA1, NUDCD2, POTEF, RALYL, TOMM34, TPT1, TSSK6
